Paper: PMC11044219
Gene lists read by software from the paper's tables and supplementary files (Rummagene). Names were converted to human gene symbols, whatever the organism studied; row order is not kept.

Column: IID3-12-e1207-s003.docx-0-Name
Genes (9): ASPM CDKN3 CEP55 GAPDH NCAPG NDC80 PBK RRM2 TOP2A

Column: IID3-12-e1207-s003.docx-1-Name
Genes (30): ABCB1 AQP8 CA1 CHI3L1 CLDN8 CXCL1 CXCL3 CXCL8 DEFA5 DUOX2 GHR GUCA2A GUCA2B KYNU LCN2 MMP3 MT1M PCK1 PI3 PNLIPRP2 REG1A REG1B REG3A S100A8 SIAE SLC16A9 SLC26A2 SLC6A14 TRPM6 UGT2A3

Column: IID3-12-e1207-s003.docx-2-Name
Genes (30): ABCG2 ALDH1A3 AQP7 AQP8 CLDN2 CLDN8 CNTFR CREB3L3 DMBT1 DUOX2 DUOXA2 GUCA2B KRT6B LCN2 MMP3 NOS2 PGAM4 PI3 PLA2G12B PRAP1 PXMP4 REG1A REG1B REG3A SAA2 SLC13A2 SLC37A2 SLC6A14 SPINK4 TMIGD1
